Gene lists read by software from the paper's tables and supplementary files (Rummagene). Names were converted to human gene symbols, whatever the organism studied; row order is not kept.

Genes (11): BUB1B, CCNB1, CCNB2, CDC20, CDCA8, DLGAP5, GAPDH, KIF11, KIF23, NUSAP1, TTK
Column: gs-13-01-45.nxml-Table_1-Gene_symbol

Genes (10): BUB1B, CCNB1, CCNB2, CDC20, CDCA8, DLGAP5, KIF11, KIF23, NUSAP1, TTK
Column: gs-13-01-45.nxml-Table_2-Gene_symbol

Paper: PMC10839700
